Gene lists read by software from the paper's tables and supplementary files (Rummagene). Names were converted to human gene symbols, whatever the organism studied; row order is not kept.

Genes (11): WDR55, TEX14, TRIM37, RAD51C, SKA2, AP3B2, MARK4, KLC3, GOLGA6L9, NECTIN2, SAXO2
Column: Table7.XLSX-Supplementary_Table_8-Unnamed_1
Caption: Click here for additional data file

Genes (277): FHIP1A, TPRKB, NEURL1, MAPT, YIF1B, PCDHA7, ZFYVE27, SUSD1, CORO1C, LRRC4, GOLGA6L9, MYO19, DDX27, ELP1, ST6GAL2, DNMT3B, PIGV, KIF3B, FAIM, SNRNP27, NDUFA2, MRPS14, PGAP6, MRPL1, ROBO1, ZNF564, DBF4B, RHEBL1, CENPW, ALMS1, LRRIQ3, CAPN10, ITIH4, CUL9, DIAPH3, PHF11, THUMPD3, CDH9, TUFM, BRWD1, DDAH2, TOB2, RRP12, ESCO1, KLC3, RMI1, CALN1, TEX15, KMT5A, CNRIP1, TAOK1, CCT7, DHRS11, GRIK2, PLCB3, RBM43, SLC4A8, NFATC2IP, HAX1, ERAP2, ZNF584, SMARCD2, ZNF777, DENND4A, MRPL28, MICU1, SNF8, LARS1, CPNE1, ZNF501, FRAT1, INA, GFOD2, MST1R, GRB14, RABGEF1, QTMAN, TYW5, NT5C2, ZBTB35, SH2B1, PEF1, FGD6, CUL3, TSPAN14, ZNF260, HSPA1L, SANBR, ASL, GMCL1, ZNF502, CPNE7, ARHGAP19, FAIM2, DNAAF10, MAP3K2, HIGD1B, ATF6B, RNF216, DDHD1, MAPRE3, SPIRE2, FAM180B, RPS26, FRAT2, ANAPC4, C8orf82, PCDHB16, SPATA24, CEP192, NAT8, C12orf76, PNN, DRG2, PSMG1, LRRC8C, WDR55, ZNF571, PCDHA2, EPHA5, SNX29, IK, MGAT3, MAN2B1, ZNF638, ACTR1A, SLC33A1, DYNLL1, MICALL1, NUDT12, ZNF709, DNAJA4, ARVCF, FADS1, IMMP2L, MED8, AGBL2, GATB, PPP1R13B, ATP5MC1, SND1, ZCCHC4, NEK4, ACACA, CAB39L, TET1, TSNAXIP1, CERKL, RABGAP1L, GSR, TUBA1B, MTCH2, RTL6, CRAT, PCDHAC1, CEP250, LRP8, RGS12, ID1, REXO1, DEPDC1B, PPA2, CPNE3, SLC24A1, ATP2A2, ZGRF1, PRMT7, ZSWIM2, RAVER2, EP300, SCHIP1, CRTAC1, RIOK3, WRN, WNK2, FBXO41, PSMC3, UTP25, GLT8D1, WBP2NL, TIE1, PRKCB, DOT1L, SULT1A1, SFRP5, GANAB, LIMK2, RBL2, ERCC4, STIMATE, CRCP, GGPS1, NUDCD3, TFB1M, VPS29, DNMBP, PPP2R3A, SFI1, ECRG4, NAGA, KCNH6, UNC5D, METTL13, STAU1, ARFGEF2, NPM3, HMGN1, RNF182, REEP3, RECQL4, CGREF1, TOM1L2, LRRC8B, ASB4, NCALD, TRIOBP, ATP23, B3GALT1, RBM6, MPHOSPH9, NFATC3, PCDHA8, RMC1, ADCY3, GPAA1, ALDH2, PHETA2, DZIP1, UBE2Z, DNAH11, RAD51AP2, VPS33A, CALU, RNF123, TEX14, FAM76B, MAP3K4, RNF24, FEN1, ATF4, SYNDIG1L, ERCC3, TXNDC12, TNIP2, ZNF804B, CHST10, DNAAF19, ELOVL1, AP3B2, PNPO, MMP24, CWF19L1, ARHGAP27, PGPEP1, SYT6, AKTIP, EFCAB5, KIFC2, PSRC1, ZMAT2, XKR9, DAGLB, TRMT61A, UBOX5, SLCO1C1, CREB3L4, SYNRG, MAN2A1, CHADL, FAN1, TRAF4, FPGT, CHST9, FTSJ3, CSE1L, BRD3, EIF3B
Column: Table4.XLSX-Supplementary_Table_11-Supplementary_Table_11_TWAS_association_test_of_cognitive_performance_in_dorsolateral_prefrontal_cortex
Caption: Click here for additional data file

Genes (19): CR1, NECTIN2, PITPNB, GOLGA6L9, GPRC5B, TSPAN14, FAM180B, YTHDC2, AP2A2, CACNA1B, CYP4Z1, SEMA4D, IQCK, TBCK, ARHGAP1, ID1, MTCH2, CROCC, PHLPP2
Column: Table6.XLSX-Supplementary_Table_9-Supplementary_Table_9_TWAS_association_test_of_AD_in_dorsolateral_prefrontal_cortex
Caption: Click here for additional data file

Genes (415): ATP23, TTC12, UMPS, VGLL4, MICAL1, ROBO1, CHRNB1, ALG5, PILRA, SLC66A2, TET1, UTP23, UROS, PCDH8, HAUS4, EDEM3, RFT1, PPP2R2D, RBM23, PLCD4, DPY19L3, CZIB, HSDL1, LIN52, CENPW, TEX15, GARIN2, SNORC, FAM184A, TCIM, KYAT3, MPI, GRB14, MCCC1, DIAPH3, KLHL32, XPO4, H2AZ2, TRMT61A, STK17A, EML4, TBCA, TMEM120B, DNAJC28, TOP6BL, CFL1, SLC35E2B, DHRS11, DDAH2, NUDCD3, GATAD2A, ACACA, SMURF1, AP2B1, PCDHB16, ZBTB32, FAM53B, FOLH1, FHIP1A, EIF5A, DNAAF19, DOT1L, TPRKB, CWF19L1, GLCCI1, MAN2A1, CSE1L, TWSG1, FTSJ3, FBXO41, CDK10, PPP2R5A, DNTTIP1, CYP26B1, HEY2, KIFC2, MFAP3L, NAT8, SH2B1, PSMC5, TCAP, POLR2B, SCHIP1, STX6, UBOX5, CTNNA3, SCAPER, IFT27, LHPP, TOM1L2, NDUFS1, C1orf54, NDUFA2, RHEBL1, TMEM126B, MTMR3, COQ6, PCDHGB7, KATNAL2, DCHS1, MTHFD1, RANBP17, RHBDD3, MAU2, VKORC1, EEF1AKMT2, TRMT61B, FAM124B, CAND1, SCRN3, DENND5A, SHMT1, SPECC1, ARHGAP27, RPAP2, SNF8, ZNF738, TDRD3, MAD1L1, RABGAP1L, POLR2A, XRCC1, WBP2NL, LGALS3, RIN1, TATDN2, PHLDB3, SYNJ2, ATP5MK, FIBP, GTF2H4, RCHY1, PPP1R14B, TNFRSF25, TRIM13, SORCS2, FRMD4A, FGFR4, RPF2, PCDHGA3, TFB1M, ZNF202, GANAB, CUL9, SH3PXD2B, HPR, ORMDL3, ARFGAP3, RBL2, PAIP1, ZNF493, NAGA, GSTO1, CFAP300, IQCN, TUFM, NHERF2, MCM9, NIPSNAP1, CPNE3, CTSF, ELOVL7, PSMD5, ZCWPW1, INTS10, NEO1, NLRC3, LNP1, GSR, DECR1, MED13, MCHR1, NPM3, ACP7, DMAC2, CLYBL, DMXL2, PMF1-BGLAP, CFAP206, HAGH, B3GALNT2, FOXN2, TRIP4, REEP3, CPNE4, RPS26, C6orf163, AK5, DENND1B, FPGT, SYT6, GNPDA2, ANKRD36, HELLS, SND1, SAMD12, BRIP1, STON1, PLCB3, NPC1, ZBED11, PLBD1, CYP51A1, TUBG2, SUMF1, WFIKKN1, FRAT1, NEBL, ENAH, B3GLCT, MLX, NFRKB, PPA2, GOLGA7, ATP2A2, SLC12A9, DENND4A, CCT8, HEMK1, RPP14, AP4E1, PILRB, SIDT2, TNFRSF11A, TSFM, ERCC8, TMEM26, TMEM8B, C1QTNF7, POP5, PRDM11, NFATC2IP, DARS2, PRTG, NAGLU, PRMT6, GATB, CORO1C, ZNF641, UBE2Z, RILPL1, CD164, CELF4, PEBP1, TXNL4A, NUDCD1, ID1, ELOVL1, MGAT3, PKP4, RFTN1, ZNF155, ACTR2, SNX32, TIGD6, NBAS, MEIOC, KMT5A, CEP192, EEF1AKMT3, SERHL2, BCKDHA, CYB5D2, ATP5MC1, LRRC40, KRIT1, CEP170, TMED5, ZBTB1, CALN1, CENPE, ADGRA1, LPL, USP16, GFOD2, MAPT, GAS2L1, MST1R, ZC3H7A, C8orf82, CCDC66, SCN11A, SLC24A1, HEMK2, SPACDR, AP3B1, NDUFAF2, DR1, TSNAXIP1, ANKRD12, RNF123, BBS12, ANKRD44, MPHOSPH9, GRK4, IPO9, CALU, STRADA, ADAMTSL3, ZFAT, DISP3, RECQL4, MED8, CCDC88B, PACS1, MEPCE, PPP1CB, GIGYF2, IRAK2, ZSCAN29, CDCA7L, PCDHB3, HACE1, TOGARAM1, EMSY, NSF, EPB41L4A, CD40, DCC, NMNAT3, GABRA2, SMC4, HSPA1L, RASA2, LRRIQ3, PCM1, UBTD2, TACC3, SULT1A1, RBIS, LRRC2, VIRMA, BPTF, AKTIP, CCT7, BCHE, MST1, NIT2, VPS29, RAVER1, SCN9A, POC5, RRP12, MDH2, EIF2B1, COX6A1, UFSP1, SANBR, DEPDC1B, ADD3, ELOVL5, UBE2W, CABP7, SYNDIG1L, RTL6, CHST10, MYO15A, DYNLL1, DNAAF10, PRPF40A, CNTN5, SLC2A13, RMC1, DDX27, PDZRN4, PGAP3, CETN3, RRN3, SPPL3, NDUFA6, ZNF502, ENHO, DHFR, SLC25A3, PTRH1, CCDC117, GOT2, DIRAS1, RIT2, POM121C, RASGEF1C, KIF2C, LRP8, PHACTR4, FARP1, BTBD2, ATF6B, EMB, PEF1, STK38L, SQSTM1, HIGD1B, TESK2, BORCS8, AKAP11, RGS6, RRP7A, CA3, ATP2C1, TSHR, ZNF501, WNK2, ZNF646, LAMC3, FAM76B, HERC4, LARS1, LRRC61, RALGPS1, TNIP2, AKAP10, CFAP68, CDH9, IPO13, PRR16
Column: Table5.XLSX-Supplementary_Table_10-Supplementary_Table_10_TWAS_association_test_of_EA_in_dorsolateral_prefrontal_cortex
Caption: Click here for additional data file

Genes (266): KCNH6, REEP3, GPAA1, BRD3, LCTL, ST6GAL2, EGFR, CWF19L1, HYKK, WRN, WIPF1, TFB1M, MYO19, ZFYVE27, EFCAB5, CRAT, WBP2NL, ZNF638, GGPS1, FEN1, DEPDC1B, WDR76, OSBPL11, GRIK2, SFMBT1, WDR55, CCT7, ACACA, UNC5D, HMGN1, CREG2, SLCO1C1, CNTN4, CSE1L, DNAAF19, PCCB, PCDHA7, ARFGEF2, MAN2A1, DOT1L, TOM1L2, GLT8D1, DENND4A, KMT5A, RAVER2, VPS29, EP300, CHST10, PHF11, WDR97, RRP7A, EEF2K, RNF24, DHRS11, MICALL1, TPRKB, PIGV, MMP24, PSMG1, RBIS, RAD51AP2, SUSD1, CPSF1, ESCO1, ARHGAP27, TRIOBP, GPR26, SYNDIG1L, BRWD1, ZNF260, BLOC1S2, AFF3, PBRM1, MST1, CCDC122, NCALD, SSH2, DNMBP, PSMC3, CNGB3, GANAB, PPA2, KIFC2, ZNF501, HPR, NAT8, FRAT2, CCDC134, ELOVL7, B3GALNT2, H2AZ2, PXDN, ID1, TET1, LARS1, UBOX5, ROBO1, ZNF584, DDX27, SEPTIN10, HAX1, MGAT3, FANK1, DNMT3B, CHL1, MRPL22, FILIP1, ERCC8, RABGAP1L, PCDHB16, PPP1R13B, PRKCB, TAOK1, FAM76B, ANAPC4, CENPW, METTL13, CUL9, AKTIP, RHEBL1, CENPE, TEX14, PNN, ZMAT2, SMARCD2, A1CF, PAAF1, PEF1, TSPAN14, SRA1, CHST9, ERCC3, ERAP2, GOLGA6L9, B3GALT1, SFRP5, GOSR1, NFATC3, CALN1, LRTM3, CALU, MRPL51, SLC24A1, CUL3, STAU1, TYW3, TPM2, ATP2A2, FADS1, XRCC1, GRB14, AP3B2, MAPRE3, PPP2R5A, CHADL, DEAF1, IK, PPP2R3A, LEPR, ZCCHC4, RNF123, PSRC1, NPM3, ACTG1, ARHGAP19, CEP192, STIMATE, ELOVL1, MAP3K2, ALMS1, TESK2, LIN37, MED8, NT5C2, RGS12, ELP1, MST1R, TSNAXIP1, SH2B1, PPP2R2D, RALGPS1, DNAH11, EDEM2, DPP7, RECQL4, DNAJA4, KYAT3, ALDH9A1, SND1, HSPA1L, ZNF502, TEX15, ASB4, ZNF709, RPS26, CPNE1, SNX29, C8orf82, PRMT7, IMMP2L, NEK4, TNIP2, MAPT, HTR1D, NFATC2IP, ATP23, PCDHA8, ITIH4, IL18R1, CREB3L4, VPS33A, FHIP1A, RWDD2B, PCDHAC1, NAGA, TXNDC12, ADCY3, FGL2, LRRC4, MTURN, ZNF609, SNRNP27, NDUFA2, CEP250, GSTM4, MAP3K4, NUDT12, ZNF777, IPO11, GATB, MICU1, SNF8, FAM180B, SLC33A1, TIMP4, CDH9, RBL2, GABRA4, F7, POM121C, SLC39A4, TUFM, FBXO41, NDFIP2, DDAH2, HIGD1B, TXNL4B, RMI1, CORO1C, PLBD1, LRP6, MYO6, FADD, ZGRF1, C8orf34, TFPT, MRPL1, PIRT, DYNLL1, TLCD5, PCDHA2, MPHOSPH9, MPI, RLBP1, TRMT61A, MRPS14
Column: Table3.XLSX-Supplementary_Table_12-Supplementary_Table_12_TWAS_association_test_of_intelligence_in_dorsolateral_prefrontal_cortex
Caption: Click here for additional data file

Paper: PMC10601659
